Source: Rummagene, which extracts columns of genes from supplementary tables. Genes are given as human symbols even where the study used another organism, and not in the table's order.

Genes (9): BRAF, CDK4, EGFR, KEAP1, KRAS, PIK3CA, PTEN, PTPRD, TP53
Column: 41467_2024_54181_MOESM12_ESM.xlsx-fig7j-k-Unnamed_1

Paper: PMC11569205
